Paper: PMC11085097
Source: Rummagene, which extracts columns of genes from supplementary tables. Genes are given as human symbols even where the study used another organism, and not in the table's order.

Column: nutrients-16-01288.nxml-Table_2-Primer
Genes (6): BDNF, FTO, METTL14, METTL4, WTAP, YTHDF1
